Source: Rummagene, which extracts columns of genes from supplementary tables. Genes are given as human symbols even where the study used another organism, and not in the table's order.

Genes (10): CCL17 CCL2 CCL20 CCL27 CXCL1 CXCL11 CXCL5 IL10 IL4 IL6
Column: 12974_2023_2695_MOESM1_ESM.docx-0-Cytokine_chemokine
Caption: TBS-T and sections were incubated in a humidified chamber. Subsequently, slides were blocked with **1**  Additional file 1: Fig. S1. Chemokine receptor staining and corresponding negative controls. Representative images of A a negative control using only secondary antibody only and its corresponding B CCR5 staining is displayed. Furthermore, the C negative control for D CXCR5 and E CXCR6 staining is shown. Scale bars represent 50 µm. CCR C-C motif chemokine receptor, CXCR C-X-C motif chemokine receptor, DAPI 4',6-diamidino-2-phenylindole. Fig. S2. CXCL16 concentration in the serum comparing MP4-immunized mice with or without B cell aggregates. The significant increase in the CXCL16 concentration (pg/ml) in the serum of MP4-immunized mice without B cell aggregates compared to mice showing B cell aggregates (> 30 B cells) is displayed. Mean values ± SEM are shown. *p < 0.05, unpaired t-test, CXCL C-X-C motif chemokine ligand, SEM standard error of the mean. Table S1. Non-significant data of cytokines and chemokines in the CSF of different pathology groups. Table S2. Non-significant data of cytokines and chemokines in the CSF with reference to B cell aggregates. Table S3. Non-significant data of cytokines and chemokines in the serum of different pathology groups. Table S4. Non-significant data of cytokines and chemokines in the serum with reference to B cell aggregates

Genes (17): CCL17 CCL19 CCL2 CCL20 CCL27 CCL3 CCL4 CXCL1 CXCL11 CXCL12 CXCL16 CXCL5 IL10 IL2 IL22 IL4 IL6
Column: 12974_2023_2695_MOESM1_ESM.docx-1-Cytokine_chemokine

Genes (19): CCL17 CCL19 CCL2 CCL22 CCL27 CCL3 CCL4 CCL5 CCL7 CXCL1 CXCL11 CXCL12 CXCL13 CXCL16 IL10 IL2 IL22 IL4 IL6
Column: 12974_2023_2695_MOESM1_ESM.docx-2-Cytokine_chemokine

Genes (14): CCL1 CCL17 CCL19 CCL20 CCL27 CCL3 CCL4 CXCL12 CXCL13 IL10 IL2 IL22 IL4 IL6
Column: 12974_2023_2695_MOESM1_ESM.docx-3-Cytokine_chemokine

Paper: PMC9885581
